Paper: PMC12846992
Source: Rummagene, which extracts columns of genes from supplementary tables. Genes are given as human symbols even where the study used another organism, and not in the table's order.

Column: Table_3.XLSX-Human-Unnamed_0; Table_3.XLSX-Human-X
Genes (1040): A1CF, AARD, ABCA13, ABCC3, ABCG2, ABCG4, ABCG8, ACE, ACOT7, ACR, ACTL6B, ADAM11, ADAM19, ADAM23, ADAM29, ADAMTS14, ADAMTS16, ADAMTS20, ADAMTS8, ADAMTS9, ADAMTSL1, ADCY2, ADD2, ADH1B, ADM, ADORA3, ADRA1D, ADRA2A, ADRB3, AFM, AHNAK2, AHSG, AKAIN1, AKR1C1, AKR1C3, ALAS2, ALDH1A3, ALKAL1, ALOX12B, ALOX15B, ALOX5AP, ALOXE3, AMTN, AMY2A, ANGPT2, ANGPTL4, ANGPTL7, ANKRD22, ANKRD30B, ANKRD34B, ANKRD34C, ANKRD60, ANKRD62, ANO3, ANP32D, ANTXRL, APOA5, APOC1, AQP1, AQP6, AQP7B, AQP9, AREG, ARHGAP11A, ARHGAP19, ARHGAP36, ARHGDIG, ARID3C, ASAH2, ATOH7, ATOH8, ATP12A, ATP1A3, ATP2B3, ATP8A2, AURKB, AVPR1B, BAG3, BARHL2, BATF, BCL2L15, BCL3, BCL6, BHLHE22, BICDL1, BNC1, BNIP5, BOC, BRIP1, BSND, BTBD16, BTBD17, C10orf105, C10orf71, C11orf96, C11orf98, C13orf42, C14orf39, C1QA, C1QB, C1QC, C1QTNF4, C1orf162, C1orf94, C2orf78, C3, C3AR1, C3orf80, C4orf54, C5AR1, CA4, CABP7, CACNA1S, CACNA2D3, CACNG2, CALCA, CAMK1G, CAPG, CAPN11, CAPN6, CARMIL2, CARNS1, CBLN4, CCDC172, CCDC184, CCDC185, CCDC71L, CCKAR, CCL20, CCR1, CD163, CD180, CD1D, CD28, CD300A, CD37, CD44, CD53, CD84, CD86, CD8B2, CD93, CDC20B, CDC25C, CDC50B, CDH1, CDH12, CDH17, CDH18, CDH7, CDH9, CDKN1A, CEBPB, CEBPD, CEND1, CES5A, CFAP97D1, CGREF1, CHAT, CHI3L1, CHI3L2, CHODL, CHP2, CHRM2, CHRNA2, CHRNA6, CHRNB2, CHST5, CHTF8, CIDEA, CILP, CIROP, CISH, CKMT1A, CKMT1B, CLDN16, CLDN24, CLDN34, CLDN6, CLEC2L, CLEC4E, CLEC4M, CLGN, CLRN1, CLVS2, CMKLR2, CMTM5, CNDP1, CNGA1, CNGB3, CNTF, CNTN5, CNTN6, COL15A1, COL19A1, COL20A1, COL26A1, COL2A1, COL3A1, COLEC10, COMP, CORO2A, CP, CPAMD8, CPLX1, CPLX2, CPNE6, CPNE7, CPNE9, CR2, CRABP2, CREB3L3, CREG2, CRISP1, CRYBA2, CRYM, CSF1R, CST1, CSTA, CTSS, CTXN3, CUX2, CXCL14, CXCR4, CYBA, CYP19A1, CYP24A1, CYP26C1, CYP27C1, CYP2A13, CYP2C9, CYP4A22, CYP4B1, CYP4F2, DACH2, DACT2, DCAF12L2, DCAF4L2, DDIT4, DDIT4L, DEPDC1, DEPDC7, DEPP1, DGAT2, DGCR6, DGKK, DHRS2, DHRS7C, DIPK1C, DLK1, DNAH8, DNAJB1, DNAJC5B, DNAJC5G, DNASE2B, DNM1, DPYS, DRD1, DRD2, DRD3, DUOX2, DYNAP, EBI3, ECEL1, EDARADD, EDDM3B, EEF1A2, EFCAB5, EFCAB8, EFCC1, EGF, EGR1, EGR3, EIF4E1B, EIF4EBP1, ELAVL2, ELAVL4, ELOVL4, ELSPBP1, EPCAM, EPHA10, EPN3, EPPIN, ERVV-2, ESM1, ESPN, ESRP1, ESRRB, EVPL, EVX2, EXOC1L, F5, FABP6, FADS6, FAM163A, FAM167B, FAM177B, FAM180B, FAM246A, FAM90A26, FAM9A, FAXC, FBLN1, FBN2, FBN3, FBXO40, FCER1G, FCGBP, FCGR1A, FCGR2A, FCGR2B, FCGR3A, FCGR3B, FCRLB, FER1L6, FEV, FGF12, FGF23, FGF4, FGF6, FGF7, FGF8, FGF9, FGFBP3, FILIP1, FKBP5, FLT3, FMO1, FNDC1, FNDC10, FOSL2, FOXS1, FPR1, FREM3, FRMD7, FSTL4, FSTL5, FXYD7, GABRA1, GABRA5, GABRA6, GABRB2, GABRG2, GABRP, GABRQ, GABRR2, GADD45G, GDF6, GFPT2, GFRA3, GGTLC1, GHSR, GJA1, GJA4, GJC3, GJD2, GK2, GLB1L3, GLDN, GLOD5, GLRA1, GLRB, GLRX, GLYAT, GMNN, GNG2, GNG3, GOLGA8J, GOLGA8S, GPCPD1, GPD1, GPNMB, GPR139, GPR150, GPR4, GPR65, GPR88, GPRC5A, GPRIN2, GPSM3, GPX3, GRB14, GREM2, GRHL2, GRIN3B, GRM1, GRM4, GRP, GSDMC, GSTT2B, GTF2A1L, GUCY1A2, GYPA, H1-1, H3C15, H3C6, H4C14, H4C15, HAMP, HAO2, HAPLN1, HBB, HBD, HCLS1, HCN1, HCN2, HDC, HECW1, HES5, HGD, HIF3A, HILPDA, HK2, HKDC1, HLA-DOB, HMOX1, HORMAD1, HP, HSD3B1, HSD3B2, HSPA12A, HSPA1A, HSPA1B, HSPA6, HSPB1, HSPB7, HSPH1, HTR1E, HTR2C, HTR6, HVCN1, HYAL4, IER5, IFI44L, IFITM1, IFITM2, IFITM3, IFNA13, IFNW1, IGFBP3, IGFN1, IGLON5, IKZF1, IL10RA, IL13, IL15RA, IL17B, IL17RB, IL18, IL18R1, IL19, IL1R1, IL1R2, IL1RAPL2, IL21R, IL33R, IL4R, IL7R, IL9R, INHBC, INSC, INSM2, ISL2, ITGA5, ITGB2, ITIH6, KAZALD1, KCNA1, KCNA10, KCNA2, KCNAB2, KCNC3, KCNE3, KCNE4, KCNE5, KCNG4, KCNH4, KCNJ12, KCNK16, KCNK17, KCNK9, KCNS3, KIAA1210, KIF25, KIRREL2, KISS1R, KLC3, KLF15, KLHL6, KLK10, KLK4, KLK7, KLRF1, KREMEN2, KRT14, KRT2, KRT222, KRT3, KRT31, KRT32, KRT5, KRT6B, KRT81, KRT83, LAIR1, LAMP5, LAPTM5, LAT2, LBH, LCE1A, LCTL, LDB3, LGALS13, LGALS16, LGI2, LHX9, LILRA2, LILRA4, LILRB5, LINGO4, LMOD3, LPA, LPO, LRIT2, LRRC17, LRRC25, LRRC32, LUM, LY86, LYVE1, LYZ, MADCAM1, MAEL, MAFB, MAG, MANEAL, MAP1LC3C, MAP3K9, MAP7D2, MARCHF3, MAS1, MAST1, MATK, MCOLN3, MCTP2, MEDAG, MGST1, MICB, MINAR2, MKNK2, MMD2, MME, MMEL1, MMP15, MMP25, MMRN1, MOBP, MPO, MPZ, MPZL2, MRAP2, MRC1, MRLN, MS4A14, MS4A4A, MS4A6A, MS4A7, MS4A8, MSX2, MT1A, MT1E, MT1H, MT1M, MT1X, MT2A, MUC1, MUCL3, MXRA5, MYH6, MYLK2, MYO18B, MYO1A, MYO3B, NAA11, NANOS1, NAT16, NCAN, NCF1, NDRG4, NDST4, NECTIN4, NEFH, NEFL, NEFM, NELL1, NFIL3, NIPAL1, NKD2, NKPD1, NLRP4, NLRP9, NMNAT2, NMS, NMUR1, NNMT, NOS2, NOTO, NPAS1, NPFFR2, NPHS1, NPM2, NPR3, NPSR1, NPTX2, NR1H4, NR1I2, NRG1, NRK, NRSN1, NTRK1, NTS, NUP210L, NUPR1, ODAM, OGDHL, OLFM3, OLFM4, OLIG3, ONECUT2, OPALIN, OPRD1, OR10A2, OR10H3, OR13A1, OR1C1, OR1D2, OR1F1, OR1L1, OR2AE1, OR2T8, OR2W3, OR4K1, OR4N2, OR51A4, OR51E1, OR52N5, OR56A3, OR5J2, OR6B1, OR6F1, OR7A5, OR8B12, OR8J2, OR8K3, OSMR, OTP, P2RX6, P4HA1, PADI1, PAPSS2, PAQR9, PARVG, PCDH20, PCSK2, PCSK9, PDE6B, PDGFD, PDK4, PDLIM1, PDPN, PDZD7, PDZRN4, PGA3, PIGR, PIK3AP1, PILRA, PIMREG, PIP5KL1, PIPOX, PKLR, PKP1, PKP3, PLA1A, PLA2G2D, PLA2G3, PLCH2, PLEKHD1, PLEKHG7, PLG, PLIN1, PLIN2, PLP2, PLPPR4, PMAIP1, PMP2, PNLDC1, PNLIP, PNLIPRP2, PNMA3, PNMT, PNP, PODN, PODXL2, POLR3G, POSTN, POTEG, POU4F2, PPDPFL, PPEF1, PPP1R14C, PPP1R15A, PPP1R17, PPP1R18, PPP1R1C, PRDM12, PRELP, PRKX, PRMT8, PRRG3, PRSS12, PRSS16, PRSS3, PRSS35, PRSS55, PRSS56, PSG1, PSG7, PTAFR, PTGES, PTTG2, PVALB, PWWP4, PYCARD, PYGL, PYY, RAB19, RAB3A, RAB42, RAB6D, RAB7B, RAC2, RANBP3L, RASD1, RASL10B, RBFOX1, RBM3, RBM47, RCC1, RDH12, REEP1, REG4, RELL2, RELN, RESP18, RET, RFPL2, RFX6, RFX8, RGR, RGS16, RGS18, RGS7BP, RHBDF2, RHBG, RIMBP3, RIMKLA, RNASE2, RNASE6, RNASET2, RNF128, RNF19A, RNF212B, RP1, RPE65, RPH3A, RSPO3, RSPO4, RTBDN, RTL1, RXFP2, RXFP3, RYR2, S100A9, S100P, SAA1, SACK1D, SAGE1, SAMD7, SAMSN1, SASH3, SAXO5, SBNO2, SCIMP, SCIN, SCN1B, SCN4B, SCN8A, SCRT2, SCTR, SDR16C5, SECTM1, SEL1L2, SELE, SELPLG, SEMA3F, SERPINA1, SERPINA3, SERPINA5, SERPINE1, SERPINH1, SERTM2, SESN2, SEZ6, SEZ6L2, SFN, SGCG, SH2D7, SHD, SHH, SHISA2, SHOX, SHOX2, SIAH3, SIGLEC10, SIGLEC14, SIGLEC7, SIGLEC8, SIGLEC9, SIRPB2, SIX6, SLA, SLAMF8, SLC10A4, SLC11A1, SLC12A1, SLC13A5, SLC14A1, SLC16A12, SLC16A3, SLC16A9, SLC17A1, SLC17A8, SLC17A9, SLC18A3, SLC1A6, SLC22A11, SLC22A24, SLC22A6, SLC23A3, SLC25A31, SLC26A4, SLC27A2, SLC2A14, SLC2A5, SLC30A3, SLC30A8, SLC34A2, SLC35D3, SLC38A11, SLC38A5, SLC38A8, SLC39A14, SLC5A12, SLC5A7, SLC5A8, SLC6A15, SLC6A2, SLC6A5, SLC7A10, SLC7A14, SLC7A2, SLC7A3, SLC7A7, SLC9A4, SLCO4A1, SLCO4C1, SLIT2, SLIT3, SMAD6, SMIM10L2B, SMIM17, SMIM18, SMIM21, SMIM32, SMIM35, SMKR1, SMN2, SMYD1, SNAP25, SNAP91, SNCB, SNCG, SNTN, SNX10, SNX20, SOCS3, SOHLH1, SOSTDC1, SOWAHB, SPATA3, SPATA31F1, SPINK2, SPMIP5, SPTSSB, SRCIN1, SRD5A2, SSTR3, SSTR4, ST14, ST8SIA2, STAR, STARD6, STC1, STC2, STEAP3, STMN2, STRC, STYK1, SULT4A1, SV2B, SV2C, SYK, SYN3, SYP, SYT12, SYT15, SYT2, SYT3, SYTL4, TBXAS1, TCAF2, TCHH, TEKT5, TENM2, TENT5B, TERT, TFAP2B, TFEC, TGM2, TINAG, TINCR, TLR2, TLR5, TLR7, TLR8, TMC4, TMEFF2, TMEM114, TMEM119, TMEM151A, TMEM156, TMEM179, TMEM191B, TMEM191C, TMEM196, TMEM212, TMEM215, TMEM225, TMEM233, TMEM235, TMEM278, TMEM35A, TMIGD3, TMPRSS15, TMPRSS2, TMPRSS4, TMPRSS7, TNFAIP6, TNFRSF10D, TNFRSF11B, TNFRSF18, TNFRSF9, TNIP3, TP53AIP1, TPH2, TPPP3, TPTE2, TREM1, TREM2, TRHR, TRIM10, TRIM36, TRIM54, TRIM58, TRIM67, TRIML2, TRPA1, TRPC5, TRPC7, TRPM8, TRPV6, TSHR, TSPAN13, TTC39A, TUBAL3, TUBB2A, TUBB4A, TYROBP, UBE2L5, UBL4B, UBQLNL, UCHL1, UGT3A2, ULBP3, UNC5D, UPK3A, VAMP1, VAT1L, VEGFA, VNN1, VNN2, VSIG10L2, VSIG4, VSIR, VSNL1, VSTM2B, VSTM5, VSX2, VTCN1, VWA5B2, VWA7, VWC2L, VWDE, WAS, WDR64, WDR72, WDR87, WFDC5, WFIKKN2, WNT10B, WNT2, WT1, XIRP2, XPNPEP2, ZBTB16, ZMAT4, ZNF541, ZNF729, ZNF860, ZPLD1

Column: Table_3.XLSX-Human-Symbol
Genes (1040): A1CF, AARD, ABCA13, ABCC3, ABCG2, ABCG4, ABCG8, ACE, ACOT7, ACR, ACTL6B, ADAM11, ADAM19, ADAM23, ADAM29, ADAMTS14, ADAMTS16, ADAMTS20, ADAMTS8, ADAMTS9, ADAMTSL1, ADCY2, ADD2, ADH1B, ADM, ADORA3, ADRA1D, ADRA2A, ADRB3, AFM, AHNAK2, AHSG, AKAIN1, AKR1C1, AKR1C3, ALAS2, ALDH1A3, ALKAL1, ALOX12B, ALOX15B, ALOX5AP, ALOXE3, AMTN, AMY2A, ANGPT2, ANGPTL4, ANGPTL7, ANKRD22, ANKRD30B, ANKRD34B, ANKRD34C, ANKRD60, ANKRD62, ANO3, ANP32D, ANTXRL, APOA5, APOC1, AQP1, AQP6, AQP7B, AQP9, AREG, ARHGAP11A, ARHGAP19, ARHGAP36, ARHGDIG, ARID3C, ASAH2, ATOH7, ATOH8, ATP12A, ATP1A3, ATP2B3, ATP8A2, AURKB, AVPR1B, BAG3, BARHL2, BATF, BCL2L15, BCL3, BCL6, BHLHE22, BICDL1, BNC1, BNIP5, BOC, BRIP1, BSND, BTBD16, BTBD17, C10orf105, C10orf71, C11orf96, C11orf98, C13orf42, C14orf39, C1QA, C1QB, C1QC, C1QTNF4, C1orf162, C1orf94, C2orf78, C3, C3AR1, C3orf80, C4orf54, C5AR1, CA4, CABP7, CACNA1S, CACNA2D3, CACNG2, CALCA, CAMK1G, CAPG, CAPN11, CAPN6, CARMIL2, CARNS1, CBLN4, CCDC172, CCDC184, CCDC185, CCDC71L, CCKAR, CCL20, CCR1, CD163, CD180, CD1D, CD28, CD300A, CD37, CD44, CD53, CD84, CD86, CD8B2, CD93, CDC20B, CDC25C, CDC50B, CDH1, CDH12, CDH17, CDH18, CDH7, CDH9, CDKN1A, CEBPB, CEBPD, CEND1, CES5A, CFAP97D1, CGREF1, CHAT, CHI3L1, CHI3L2, CHODL, CHP2, CHRM2, CHRNA2, CHRNA6, CHRNB2, CHST5, CHTF8, CIDEA, CILP, CIROP, CISH, CKMT1B, CLDN16, CLDN24, CLDN34, CLDN6, CLEC2L, CLEC4E, CLEC4M, CLGN, CLRN1, CLVS2, CMKLR2, CMTM5, CNDP1, CNGA1, CNGB3, CNTF, CNTN5, CNTN6, COL15A1, COL19A1, COL20A1, COL26A1, COL2A1, COL3A1, COLEC10, COMP, CORO2A, CP, CPAMD8, CPLX1, CPLX2, CPNE6, CPNE7, CPNE9, CR2, CRABP2, CREB3L3, CREG2, CRISP1, CRYBA2, CRYM, CSF1R, CST1, CSTA, CTSS, CTXN3, CUX2, CXCL14, CXCR4, CYBA, CYP19A1, CYP24A1, CYP26C1, CYP27C1, CYP2A13, CYP2C9, CYP4A22, CYP4B1, CYP4F2, DACH2, DACT2, DCAF12L2, DCAF4L2, DDIT4, DDIT4L, DEPDC1, DEPDC7, DEPP1, DGAT2, DGCR6, DGKK, DHRS2, DHRS7C, DIPK1C, DLK1, DNAH8, DNAJB1, DNAJC5B, DNAJC5G, DNASE2B, DNM1, DPYS, DRD1, DRD2, DRD3, DUOX2, DYNAP, EBI3, ECEL1, EDARADD, EDDM3B, EEF1A2, EFCAB5, EFCAB8, EFCC1, EGF, EGR1, EGR3, EIF4E1B, EIF4EBP1, ELAVL2, ELAVL4, ELOVL4, ELSPBP1, EPCAM, EPHA10, EPN3, EPPIN, ERVV-2, ESM1, ESPN, ESRP1, ESRRB, EVPL, EVX2, F5, FABP6, FADS6, FAM163A, FAM167B, FAM177B, FAM180B, FAM246A, FAM90A26, FAM9A, FAXC, FBLN1, FBN2, FBN3, FBXO40, FCER1G, FCGBP, FCGR1A, FCGR2A, FCGR2B, FCGR3A, FCGR3B, FCRLB, FER1L6, FEV, FGF12, FGF23, FGF4, FGF6, FGF7, FGF8, FGF9, FGFBP3, FILIP1, FKBP5, FLT3, FMO1, FNDC1, FNDC10, FOSL2, FOXS1, FPR1, FREM3, FRMD7, FSTL4, FSTL5, FXYD7, GABRA1, GABRA5, GABRA6, GABRB2, GABRG2, GABRP, GABRQ, GABRR2, GADD45G, GDF6, GFPT2, GFRA3, GGTLC1, GHSR, GJA1, GJA4, GJC3, GJD2, GK2, GLB1L3, GLDN, GLOD5, GLRA1, GLRB, GLRX, GLYAT, GMNN, GNG2, GNG3, GOLGA8J, GOLGA8S, GPCPD1, GPD1, GPNMB, GPR139, GPR150, GPR4, GPR65, GPR88, GPRC5A, GPRIN2, GPSM3, GPX3, GRB14, GREM2, GRHL2, GRIN3B, GRM1, GRM4, GRP, GSDMC, GSTT2B, GTF2A1L, GUCY1A2, GYPA, H1-1, H3C15, H3C6, H4C14, H4C15, HAMP, HAO2, HAPLN1, HBB, HBD, HCLS1, HCN1, HCN2, HDC, HECW1, HES5, HGD, HIF3A, HILPDA, HK2, HKDC1, HLA-DOB, HMOX1, HORMAD1, HP, HSD3B1, HSD3B2, HSPA12A, HSPA1A, HSPA1B, HSPA6, HSPB1, HSPB7, HSPH1, HTR1E, HTR2C, HTR6, HVCN1, HYAL4, IER5, IFI44L, IFITM1, IFITM2, IFITM3, IFNA13, IFNW1, IGFBP3, IGFN1, IGLON5, IKZF1, IL10RA, IL13, IL15RA, IL17B, IL17RB, IL18, IL18R1, IL19, IL1R1, IL1R2, IL1RAPL2, IL21R, IL33R, IL4R, IL7R, IL9R, INHBC, INSC, INSM2, ISL2, ITGA5, ITGB2, ITIH6, KAZALD1, KCNA1, KCNA10, KCNA2, KCNAB2, KCNC3, KCNE3, KCNE4, KCNE5, KCNG4, KCNH4, KCNJ12, KCNK16, KCNK17, KCNK9, KCNS3, KIAA1210, KIF25, KIRREL2, KISS1R, KLC3, KLF15, KLHL6, KLK10, KLK4, KLK7, KLRF1, KREMEN2, KRT14, KRT2, KRT222, KRT3, KRT31, KRT32, KRT5, KRT6B, KRT81, KRT83, LAIR1, LAMP5, LAPTM5, LAT2, LBH, LCE1A, LCTL, LDB3, LGALS13, LGALS16, LGI2, LHX9, LILRA2, LILRA4, LILRB5, LINGO4, LMOD3, LOC124906280, LPA, LPO, LRIT2, LRRC17, LRRC25, LRRC32, LUM, LY86, LYVE1, LYZ, MADCAM1, MAEL, MAFB, MAG, MANEAL, MAP1LC3C, MAP3K9, MAP7D2, MARCHF3, MAS1, MAST1, MATK, MCOLN3, MCTP2, MEDAG, MGST1, MICB, MINAR2, MKNK2, MMD2, MME, MMEL1, MMP15, MMP25, MMRN1, MOBP, MPO, MPZ, MPZL2, MRAP2, MRC1, MRLN, MS4A14, MS4A4A, MS4A6A, MS4A7, MS4A8, MSX2, MT1A, MT1E, MT1H, MT1M, MT1X, MT2A, MUC1, MUCL3, MXRA5, MYH6, MYLK2, MYO18B, MYO1A, MYO3B, NAA11, NANOS1, NAT16, NCAN, NCF1, NDRG4, NDST4, NECTIN4, NEFH, NEFL, NEFM, NELL1, NFIL3, NIPAL1, NKD2, NKPD1, NLRP4, NLRP9, NMNAT2, NMS, NMUR1, NNMT, NOS2, NOTO, NOX5, NPAS1, NPFFR2, NPHS1, NPM2, NPR3, NPSR1, NPTX2, NR1H4, NR1I2, NRG1, NRK, NRSN1, NTRK1, NTS, NUP210L, NUPR1, ODAM, OGDHL, OLFM3, OLFM4, OLIG3, ONECUT2, OPALIN, OPRD1, OR10A2, OR10H3, OR13A1, OR1C1, OR1D2, OR1F1, OR1L1, OR2AE1, OR2T8, OR2W3, OR4K1, OR4N2, OR51A4, OR51E1, OR52N5, OR56A3, OR5J2, OR6B1, OR6F1, OR7A5, OR8B12, OR8J2, OR8K3, OSMR, OTP, P2RX6, P4HA1, PADI1, PAPSS2, PAQR9, PARVG, PCDH20, PCSK2, PCSK9, PDE6B, PDGFD, PDK4, PDLIM1, PDPN, PDZD7, PDZRN4, PGA3, PIGR, PIK3AP1, PILRA, PIMREG, PIP5KL1, PIPOX, PKLR, PKP1, PKP3, PLA1A, PLA2G2D, PLA2G3, PLCH2, PLEKHD1, PLEKHG7, PLG, PLIN1, PLIN2, PLP2, PLPPR4, PMAIP1, PMP2, PNLDC1, PNLIP, PNLIPRP2, PNMA3, PNMT, PNP, PODN, PODXL2, POLR3G, POSTN, POTEG, POU4F2, PPDPFL, PPEF1, PPP1R14C, PPP1R15A, PPP1R17, PPP1R18, PPP1R1C, PRDM12, PRELP, PRKX, PRMT8, PRRG3, PRSS12, PRSS16, PRSS3, PRSS35, PRSS55, PRSS56, PSG1, PSG7, PTAFR, PTGES, PTTG2, PVALB, PWWP4, PYCARD, PYGL, PYY, RAB19, RAB3A, RAB42, RAB6D, RAB7B, RAC2, RANBP3L, RASD1, RASL10B, RBFOX1, RBM3, RBM47, RCC1, RDH12, REEP1, REG4, RELL2, RELN, RESP18, RET, RFPL2, RFX6, RFX8, RGR, RGS16, RGS18, RGS7BP, RHBDF2, RHBG, RIMBP3, RIMKLA, RNASE2, RNASE6, RNASET2, RNF128, RNF19A, RNF212B, RP1, RPE65, RPH3A, RSPO3, RSPO4, RTBDN, RTL1, RXFP2, RXFP3, RYR2, S100A9, S100P, SAA1, SACK1D, SAGE1, SAMD7, SAMSN1, SASH3, SAXO5, SBNO2, SCIMP, SCIN, SCN1B, SCN4B, SCN8A, SCRT2, SCTR, SDR16C5, SECTM1, SEL1L2, SELE, SELPLG, SEMA3F, SERPINA1, SERPINA3, SERPINA5, SERPINE1, SERPINH1, SERTM2, SESN2, SEZ6, SEZ6L2, SFN, SGCG, SH2D7, SHD, SHH, SHISA2, SHOX, SHOX2, SIAH3, SIGLEC10, SIGLEC14, SIGLEC7, SIGLEC8, SIGLEC9, SIRPB2, SIX6, SLA, SLAMF8, SLC10A4, SLC11A1, SLC12A1, SLC13A5, SLC14A1, SLC16A12, SLC16A3, SLC16A9, SLC17A1, SLC17A8, SLC17A9, SLC18A3, SLC1A6, SLC22A11, SLC22A24, SLC22A6, SLC23A3, SLC25A31, SLC26A4, SLC27A2, SLC2A14, SLC2A5, SLC30A3, SLC30A8, SLC34A2, SLC35D3, SLC38A11, SLC38A5, SLC38A8, SLC39A14, SLC5A12, SLC5A7, SLC5A8, SLC6A15, SLC6A2, SLC6A5, SLC7A10, SLC7A14, SLC7A2, SLC7A3, SLC7A7, SLC9A4, SLCO4A1, SLCO4C1, SLIT2, SLIT3, SMAD6, SMIM10L2B, SMIM17, SMIM18, SMIM21, SMIM32, SMIM35, SMKR1, SMN1, SMYD1, SNAP25, SNAP91, SNCB, SNCG, SNTN, SNX10, SNX20, SOCS3, SOHLH1, SOSTDC1, SOWAHB, SPATA3, SPATA31F1, SPINK2, SPMIP5, SPTSSB, SRCIN1, SRD5A2, SSTR3, SSTR4, ST14, ST8SIA2, STAR, STARD6, STC1, STC2, STEAP3, STMN2, STRC, STYK1, SULT4A1, SV2B, SV2C, SYK, SYN3, SYP, SYT12, SYT15, SYT2, SYT3, SYTL4, TBXAS1, TCAF2, TCHH, TEKT5, TENM2, TENT5B, TERT, TFAP2B, TFEC, TGM2, TINAG, TINCR, TLR2, TLR5, TLR7, TLR8, TMC4, TMEFF2, TMEM114, TMEM119, TMEM151A, TMEM156, TMEM179, TMEM191B, TMEM191C, TMEM196, TMEM212, TMEM215, TMEM225, TMEM233, TMEM235, TMEM278, TMEM35A, TMIGD3, TMPRSS15, TMPRSS2, TMPRSS4, TMPRSS7, TNFAIP6, TNFRSF10D, TNFRSF11B, TNFRSF18, TNFRSF9, TNIP3, TP53AIP1, TPH2, TPPP3, TPTE2, TREM1, TREM2, TRHR, TRIM10, TRIM36, TRIM54, TRIM58, TRIM67, TRIML2, TRPA1, TRPC5, TRPC7, TRPM8, TRPV6, TSHR, TSPAN13, TTC39A, TUBAL3, TUBB2A, TUBB4A, TYROBP, UBE2L5, UBL4B, UBQLNL, UCHL1, UGT3A2, ULBP3, UNC5D, UPK3A, VAMP1, VAT1L, VEGFA, VNN1, VNN2, VSIG10L2, VSIG4, VSIR, VSNL1, VSTM2B, VSTM5, VSX2, VTCN1, VWA5B2, VWA7, VWC2L, VWDE, WAS, WDR64, WDR72, WDR87, WFDC5, WFIKKN2, WNT10B, WNT2, WT1, XIRP2, XPNPEP2, ZBTB16, ZMAT4, ZNF541, ZNF729, ZNF860, ZPLD1

Column: Table_4.XLSX-Human_tissue_Modules-gene_id
Genes (1155): ABCA10, ABCA13, ABCC3, ABCG2, ABCG4, ABLIM2, ACHE, ACOT7, ACSL6, ACTL6B, ADAM23, ADAM28, ADAMTS1, ADAMTS9, ADAMTSL1, ADCY2, ADCYAP1, ADD2, ADGB, ADH1B, ADH1C, ADIRF, ADM, ADORA1, ADORA3, AFF2, AGT, AHNAK2, AKAP12, AKR1C1, ALAS2, ALDH1A3, ALDH1L1, ALOX15B, ALOX5AP, ALX3, AMER3, AMN, AMPH, ANGPT2, ANGPTL4, ANGPTL7, ANK1, ANKRD30B, ANKRD30BL, ANKRD34B, ANKRD34C, ANKUB1, ANLN, ANO3, ANXA3, AP3B2, APBB1IP, APLN, APOC1, AQP1, AQP4, AQP6, ARHGAP11A, ARHGAP19, ARHGAP36, ARHGAP44, ARHGEF15, ARL2BP, ARL4C, ARMC3, ARPP21, ARRB2, ASAH2, ATCAY, ATG10, ATOH8, ATP1B1, ATP2B2, ATP2B3, ATP6V1C2, ATP8A2, AURKB, AZGP1, B3GNT4, B4GALNT1, B4GALT6, BAG3, BAIAP3, BASP1, BCAT1, BCL11A, BCL6, BCL6B, BEST1, BEX1, BIRC7, BMP3, BMP5, BMP8B, BOC, BSN, C10orf105, C11orf87, C11orf96, C12orf57, C12orf60, C1QA, C1QB, C1QC, C1QTNF4, C1orf162, C1orf167, C1orf87, C2orf80, C3, C3AR1, C4orf50, C5AR1, C7, CA10, CA4, CA9, CABP1, CABP7, CACNA1E, CACNA1G, CACNA1I, CACNA2D3, CACNG2, CACNG5, CACNG8, CADPS, CALB1, CALB2, CALY, CAMK1G, CAMK2A, CAMK2B, CAMK2N2, CAMKK1, CAMKV, CAPG, CAPN11, CAPN12, CAPN6, CARNS1, CARTPT, CATSPERH, CAVIN3, CBLN1, CBLN2, CCDC152, CCDC184, CCDC33, CCDC71L, CCDC73, CCK, CCKAR, CCL2, CCN1, CCN2, CCNA1, CCNE2, CD14, CD163, CD177, CD180, CD24, CD27, CD300A, CD36, CD37, CD44, CD53, CD84, CD86, CD93, CDC20B, CDH1, CDH12, CDH18, CDH19, CDH7, CDK5R1, CDK5R2, CDKN1A, CEBPB, CEBPD, CELF4, CELF5, CEND1, CEP170B, CFAP100, CFAP46, CFAP65, CFAP90, CFH, CHAC1, CHAT, CHD5, CHGA, CHGB, CHI3L1, CHI3L2, CHODL, CHP2, CHRM2, CHRM3, CHRM5, CHRNA2, CHRNB2, CIBAR2, CIDEB, CILP, CKMT1A, CKMT1B, CLDN1, CLDN19, CLDN22, CLEC12A, CLEC2L, CLEC3B, CLEC4E, CLEC4M, CLEC5A, CLGN, CLSTN2, CLSTN3, CLU, CLVS2, CLXN, CMTM1, CNDP1, CNGA1, CNNM1, CNTF, CNTN1, CNTN5, CNTN6, CNTNAP1, CNTNAP2, CNTNAP5, COL12A1, COL14A1, COL15A1, COL1A1, COL1A2, COL25A1, COL3A1, COL4A1, COL4A2, CORO2A, COX20, CP, CPAMD8, CPE, CPLX1, CPLX2, CPNE4, CPNE6, CPNE9, CPXM1, CR1, CRABP1, CREG2, CSF1R, CST3, CTNNAL1, CUX2, CX3CR1, CXCL14, CXCL2, CXCR4, CXCR5, CYB5R2, CYP19A1, CYP1B1, CYP4B1, CYP4F12, DAO, DAPK1, DCLK3, DDIT4, DDIT4L, DDX3Y, DDX43, DEPP1, DES, DGAT2, DGKK, DHCR24, DHH, DHRS7C, DIPK1C, DISP2, DLGAP2, DLL4, DNAAF1, DNAH11, DNAH2, DNAH3, DNAH9, DNAJB1, DND1, DNM1, DOK6, DPYSL5, DRGX, DRP2, DSCAM, DTHD1, EBF2, EBF3, ECEL1, EDN3, EEF1A2, EFCAB12, EGF, EGR1, EGR2, EGR3, EHD3, EIF1AY, EIF4EBP1, ELAPOR1, ELAVL2, ELAVL4, ELOVL4, EMB, ENC1, ENO2, ENO3, ENTPD3, ENTREP1, EPB41L1, EPHA3, ERAP2, ERICH3, ESRP1, F5, FADS6, FAM135B, FAM163B, FAM177B, FAM216B, FAM78B, FAM90A20, FAXC, FBN2, FBXO16, FBXO41, FCER1G, FCGBP, FCGR1A, FCGR2A, FCGR2B, FCGR3A, FEM1A, FGF12, FGF13, FGF4, FGF7, FGF9, FGFBP2, FHL5, FILIP1, FKBP5, FLT1, FLT4, FMO1, FN1, FNDC1, FNDC10, FNDC4, FOSL2, FOXB1, FPR1, FREM2, FREM3, FRMD1, FRMPD2, FRMPD4, FSD1, FSHR, FSTL4, FSTL5, FTH1, FXYD7, GABBR2, GABRA1, GABRA3, GABRA4, GABRA5, GABRB1, GABRB2, GABRB3, GABRG1, GABRG2, GABRG3, GABRQ, GAD1, GAD2, GADD45A, GALNT17, GALNT5, GALNT9, GAP43, GAPT, GAS2L3, GATD3, GDAP1L1, GFPT2, GFRA1, GFRA2, GFRA3, GJA1, GJB1, GJC3, GLDN, GLIS3, GLRA1, GLRA2, GLRA3, GLRB, GLRX, GLT1D1, GMNN, GMPR, GNG2, GNG4, GOT1, GPC3, GPCPD1, GPD1, GPNMB, GPR101, GPR149, GPR158, GPR162, GPR26, GPR34, GPR37, GPR39, GPR4, GPR75, GPRC5A, GPRIN1, GPS2, GPX1, GPX3, GRAMD1C, GRAMD2B, GRB14, GREM2, GRHL3, GRIA1, GRIN1, GRIN2A, GRIN2B, GRM1, GRM4, GSDMC, GSTM1, GUCY1A2, H3C6, HAP1, HAPLN1, HBA2, HBB, HCK, HCLS1, HCN1, HCN2, HECW1, HEMGN, HEPN1, HIC1, HIF3A, HILPDA, HK2, HKDC1, HLA-DQA1, HLA-DQA2, HLA-DQB2, HLA-DRB5, HMGCS1, HMOX1, HOPX, HOXA11, HOXB8, HOXD1, HOXD10, HOXD11, HP, HRCT1, HS3ST2, HS6ST2, HS6ST3, HSPA12A, HSPA1A, HSPA1B, HSPA6, HSPB1, HSPB8, HSPG2, HTR2A, HTR2C, HTR5A, HTR7, HVCN1, HYAL3, HYI, IFI27, IFI44L, IFITM2, IFITM3, IGFBP3, IGFBP4, IGFBP6, IGFN1, IGLON5, IL17B, IL17RB, IL1R1, IL33R, IL5RA, IL7R, ILK, INA, IQCK, IQSEC3, ITGA10, ITGA5, ITGB2, ITIH2, ITPR3, ITPRID1, JMJD8, JPH3, JPH4, JPT1, JSRP1, KCNA1, KCNA2, KCNA4, KCNA5, KCNAB2, KCNB2, KCNC1, KCNC2, KCNC3, KCNE4, KCNG4, KCNH5, KCNH7, KCNJ10, KCNJ16, KCNJ3, KCNJ6, KCNK3, KCNK9, KCNQ2, KCNQ3, KCNQ5, KCNS2, KCNS3, KCP, KCTD16, KDM5D, KIF3C, KLF15, KLF5, KLK6, KLK7, KRT14, KSR2, L1CAM, L1TD1, LAIR1, LAMB1, LAMP5, LAPTM5, LAT2, LBH, LCTL, LDB3, LGI2, LGI3, LGR6, LHFPL5, LILRB4, LIMK1, LINGO2, LINGO4, LMX1B, LOC122455342, LPL, LRFN5, LRRC24, LRRC32, LRRC75A, LTF, LUM, LY6H, LY6K, LY86, LYVE1, LYZ, MAG, MAGEE1, MAGEL2, MAP1LC3C, MAP2, MAP3K19, MAP3K9, MAP7D2, MAPK8IP2, MARCHF3, MASP1, MAST1, MAZ, MCAM, MCHR1, MCOLN3, MCTP2, MDK, MEDAG, MEOX2, MGAM2, MGAT2, MGST1, MIF, MINAR1, MKNK2, MLIP, MLLT11, MLPH, MMACHC, MMD2, MME, MMRN1, MOBP, MOG, MPPED1, MPZ, MPZL2, MRAP2, MRC1, MS4A14, MS4A4A, MS4A6A, MS4A7, MSMP, MSX2, MT1A, MT1E, MT1F, MT1G, MT1M, MT1X, MT2A, MT3, MTMR3, MTUS2, MUC16, MUC17, MUC2, MUC20, MXD3, MXRA5, MYBPC1, MYLK3, MYO1A, MYO1B, MYT1L, NAA11, NANOS1, NAP1L3, NAPB, NCAN, NCDN, NCMAP, NDNF, NDRG4, NDUFS7, NEFH, NEFL, NEFM, NELL1, NELL2, NEURL1, NFIL3, NLGN4Y, NMNAT2, NNMT, NOS3, NOTCH4, NPL, NPM2, NPPC, NPR3, NPTX1, NPTX2, NPY, NPY2R, NR4A1, NR5A2, NREP, NRG1, NRGN, NRIP2, NRIP3, NRN1, NRSN1, NSF, NSG1, NSG2, NUDT3, NUP210L, NUPR1, NWD1, NWD2, NXPH1, NXPH4, NYAP2, ODAM, OGDHL, OLFM3, OMD, ONECUT2, OPALIN, OPCML, OPRK1, OPRM1, OR2J2, OR52N5, OR56B2, OR7A5, OSBPL6, OTOF, P2RY13, PABPC1L2B, PACSIN1, PAK3, PAQR6, PAQR9, PAX6, PCBP1, PCDH11X, PCDH11Y, PCDH8, PCLO, PCOLCE, PCP4, PCP4L1, PCSK1, PCSK2, PDE1B, PDE4DIP, PDGFD, PDK4, PDLIM1, PDPN, PDYN, PDZRN4, PENK, PFKP, PGAM2, PGM2L1, PHF24, PHLDA2, PHYHD1, PHYHIP, PHYHIPL, PI15, PIANP, PIGF, PIK3AP1, PKHD1L1, PKMYT1, PLAC8, PLCXD2, PLEKHA4, PLEKHD1, PLEKHG7, PLIN1, PLK2, PLP2, PLPPR4, PLXNA4, PMEL, PMP2, PMP22, PNLIPRP2, PNMA3, PNMA6F, PNMA8A, PNMA8C, PNMT, PNP, PODXL2, PPDPF, PPDPFL, PPEF1, PPM1E, PPP1R15A, PPP1R1B, PPP1R1C, PPP4R4, PRELP, PRKAR1B, PRKCG, PRKX, PRMT8, PRPH, PRRG3, PRSS3, PRSS35, PRX, PSD, PTAFR, PTCD1, PTGER3, PTGES, PTGS1, PTPMT1, PTPN5, PTPRN, PTPRR, PTPRT, PTPRZ1, PVALB, PWP2, PYGM, RAB27B, RAB3A, RAB3B, RAB3C, RAB3D, RALYL, RAMP1, RANBP3L, RANGRF, RAP1GAP, RASD1, RASL10B, RASL12, RBFOX1, RBM3, RCC1, REEP1, REEP2, RELN, RET, RFPL1, RFPL2, RFX2, RFX4, RGS4, RGS7BP, RHBDF2, RHOJ, RIMKLA, RIMS3, RIMS4, RIT2, RNASE6, RNASET2, RNF128, RNF175, RNF19A, RNF208, ROPN1L, RPE65, RPH3A, RPL23A, RPS26, RPS4Y1, RSAD2, RTL1, RTN1, RTP5, RYR2, S100A1, S100A8, S100A9, SBNO2, SCAMP5, SCARA5, SCG2, SCG5, SCIN, SCN1A, SCN1B, SCN2A, SCN3B, SCN4B, SCN7A, SCN8A, SCO2, SCUBE1, SDR16C5, SDR39U1, SELE, SELENOP, SELL, SELPLG, SEMA3F, SEMA3G, SERINC4, SERPINA1, SERPINA3, SERPINA5, SERPINE1, SERPINH1, SERPINI1, SERPINI2, SEZ6, SEZ6L, SEZ6L2, SFN, SFRP4, SFRP5, SFT2D3, SH3BP5, SH3GL2, SHC3, SHH, SHISAL1, SIAH3, SIGLEC10, SIGLEC8, SIK1, SIRPB2, SLA, SLC10A4, SLC11A1, SLC12A2, SLC12A5, SLC13A5, SLC14A1, SLC16A12, SLC16A9, SLC17A6, SLC17A7, SLC18A2, SLC18A3, SLC24A4, SLC24A5, SLC26A4, SLC2A5, SLC31A2, SLC32A1, SLC36A2, SLC38A5, SLC39A12, SLC39A14, SLC3A1, SLC4A10, SLC4A4, SLC5A2, SLC5A7, SLC6A11, SLC6A15, SLC6A17, SLC6A5, SLC6A7, SLC7A10, SLC7A14, SLC7A2, SLC7A7, SLC8A2, SLC9A7, SLCO4A1, SLIT1, SLIT2, SLIT3, SLITRK3, SLITRK4, SMAD6, SMCO3, SMIM10L2B, SMIM17, SMIM43, SMN2, SNAP25, SNAP91, SNCB, SNCG, SNX10, SNX22, SNX32, SOCS3, SORCS1, SORCS3, SOWAHB, SPAG17, SPAG6, SPATA21, SPC24, SPHKAP, SPMIP5, SPOCD1, SPSB3, SPTBN2, SPTSSB, SRRM4, SST, SSTR3, ST14, ST6GALNAC5, ST8SIA3, STC1, STC2, STEAP3, STMN2, STMN3, STMN4, STX1B, STYK1, SULT4A1, SUSD2, SUSD4, SV2B, SV2C, SVOP, SYBU, SYK, SYN1, SYN2, SYN3, SYNC, SYNDIG1L, SYNGR3, SYNPR, SYP, SYT1, SYT10, SYT12, SYT13, SYT16, SYT2, SYT3, SYT4, SYT5, SYT6, SYTL4, TAC1, TAC3, TACR1, TACR3, TACSTD2, TAFA1, TAGLN3, TBC1D30, TBXAS1, TCAF2, TCIM, TDRD5, TEKT1, TENM1, TENM2, TF, TFEC, TGM2, THBS1, THY1, TLDC2, TLL1, TLR2, TLR5, TLR7, TLR8, TMEM130, TMEM132E, TMEM139, TMEM151A, TMEM179, TMEM196, TMEM215, TMEM255A, TMEM35A, TMEM59L, TMIGD3, TMPRSS5, TMSB4Y, TNFAIP6, TNFRSF10D, TNFRSF19, TNR, TP53INP2, TPPP3, TRDN, TREH, TREM1, TREM2, TRHR, TRIM36, TRIM58, TRIM63, TRNP1, TRPC5, TRPM1, TRPM2, TRPV6, TSHR, TSPAN13, TTC39A, TUBA1B, TUBA1C, TUBA4A, TUBB2A, TUNAR, TYMS, TYROBP, TYRP1, UACA, UBE2QL1, UCHL1, UNC13A, UNC13C, UNC80, UQCC6, USH1C, USP50, USP9Y, UTS2, UTY, VAMP1, VAT1L, VEGFA, VGF, VGLL3, VIL1, VIT, VSIG4, VSIR, VSNL1, VSTM2A, VSTM2L, VSTM5, VWA7, WDR83, WIF1, WLS, XIRP2, XK, YBX3, YPEL3, YWHAG, YWHAH, ZACN, ZBBX, ZBTB16, ZCCHC12, ZFY, ZMAT4, ZNF593, ZNF804A
